Source: Rummagene, which extracts columns of genes from supplementary tables. Genes are given as human symbols even where the study used another organism, and not in the table's order.

Genes (7): BAX, BCL2, GAPDH, HIF1A, MMP2, MMP9, VEGFA
Column: main.nxml-Table_1-Gene_name

Paper: PMC12882662
